Paper: PMC11974295
Gene lists read by software from the paper's tables and supplementary files (Rummagene). Names were converted to human gene symbols, whatever the organism studied; row order is not kept.

Column: OpenVetJ-15-827.nxml-Table_1-Tumor_type
Genes (5): ASAH1, PACC1, SERPINB3, SFXN1, STS
